Paper: PMC8987937
Gene lists read by software from the paper's tables and supplementary files (Rummagene). Names were converted to human gene symbols, whatever the organism studied; row order is not kept.

Column: ol-23-05-13277.nxml--Unnamed_3
Caption: be downregulated while miR-31-5p was upregulated in both the experimental group and TCGA groups (**Table V**)  Key DEGs and paired DEMs identified in SEOCRCTarget geneDMDSOX4CDK4TFAP2CNECTIN4IGFBP2SOX9CSMD1
Genes (8): SOX4 IGFBP2 SOX9 CSMD1 TFAP2C CDK4 DMD NECTIN4
